Paper: PMC10025454 (part 3 of 4)
Gene lists read by software from the paper's tables and supplementary files (Rummagene). Names were converted to human gene symbols, whatever the organism studied; row order is not kept.

Column: mmc7.xlsx-lum-hr--Gene
Caption: population and cycling genes were unchanged overall (Figures 2A and S4B; Tables S5 and **S6**)  Table S6. Genes found differentially expressed between trans-male and cis-female samples for each cell type, related to Figures 2–7
Genes (2418): AAGAB ABCA3 ABCC1 ABCC5 ABCD4 ABCF1 ABHD11 ABHD17A ABHD2 ABHD3 ABI1 ABI2 ABLIM1 ABR ABTB2 ABTB3 ACACB ACADM ACADVL ACAP3 ACBD6 ACCS ACER3 ACIN1 ACSF2 ACSF3 ACSL1 ACSL3 ACSL4 ACSS2 ACTB ACTG1 ACTN4 ACTR2 ACTR3 ACVR1 ACYP2 ADAM15 ADAM17 ADAMTS10 ADCY6 ADCY9 ADD1 ADD3 ADGRG1 ADGRL1 ADGRV1 ADPRS AFAP1 AFF1 AFF3 AFF4 AFG2A AFG3L2 AFMID AGAP3 AGBL5 AGFG1 AGK AGO3 AGO4 AGPAT3 AGPAT5 AGPS AGRN AHCYL1 AHDC1 AHNAK AHR AIG1 AK3 AK5 AK9 AKAP13 AKAP17A AKAP7 AKAP8 AKAP8L AKAP9 ALDH1A3 ALK ALPL ALS2CL AMT ANAPC10 ANGPT2 ANK3 ANKH ANKHD1 ANKIB1 ANKLE2 ANKRD11 ANKRD12 ANKRD13A ANKRD13D ANKRD17 ANKRD26 ANKRD28 ANKRD30A ANKRD36 ANKRD36B ANKRD36C ANKS1A ANKS1B ANKUB1 ANKZF1 ANTXR1 ANXA1 ANXA4 AP1G2 AP2A1 AP2A2 AP3D1 AP4S1 APBB2 APBB3 APCDD1L APPL2 ARAF ARAP2 ARB2A ARF4 ARFGAP1 ARFGAP2 ARFGEF1 ARGLU1 ARHGAP10 ARHGAP24 ARHGAP26 ARHGAP27 ARHGAP30 ARHGAP32 ARHGAP35 ARHGAP42 ARHGAP8 ARHGDIA ARHGEF1 ARHGEF10 ARHGEF10L ARHGEF17 ARHGEF2 ARHGEF26 ARHGEF37 ARHGEF38 ARHGEF5 ARHGEF9 ARID4A ARID5A ARID5B ARIH1 ARK2N ARL17B ARL4A ARL4C ARL6IP4 ARRB1 ARRDC1 ARRDC2 ARRDC3 ARSD ASAP3 ASB3 ASCC3 ASH1L ASPSCR1 ASXL1 ATAD1 ATAD2B ATAD3B ATE1 ATF2 ATF3 ATF6 ATG5 ATL1 ATM ATN1 ATOSA ATP10A ATP11B ATP13A3 ATP13A4 ATP13A5 ATP1B1 ATP2B1 ATP2B4 ATP2C1 ATP2C2 ATP6V0A1 ATP6V0A4 ATR ATRX ATXN10 ATXN7 AUH AUP1 AUTS2 AVEN AZGP1 AZIN1 B2M B3GALNT2 B3GAT3 B3GNT5 B4GALNT3 B4GALT1 BACE2 BACH2 BAG6 BAIAP2 BANP BARD1 BARX2 BAZ1B BAZ2A BAZ2B BBOX1 BBS9 BCAR1 BCAS3 BCKDHB BCL11B BCL2 BCL2L1 BCL2L14 BCL7A BCL9L BCLAF1 BCR BDP1 BHLHE40 BICC1 BICD1 BICDL2 BICRAL BIRC6 BLZF1 BMAL2 BMERB1 BMPR2 BOC BOD1L1 BPNT2 BPTF BRAF BRAT1 BRD2 BRD3 BRD4 BRD8 BRD9 BRF1 BRINP1 BRWD1 BSDC1 BTBD1 BTBD2 BTBD3 BZW2 C19orf18 C1GALT1 C1orf159 C1orf21 C1orf35 C2orf92 C6orf62 CA12 CAB39 CABIN1 CABLES1 CACHD1 CACUL1 CADPS2 CALCOCO1 CALM2 CAMK1D CAMK2G CAMSAP2 CAMTA2 CAPN2 CAPN3 CAPN7 CAPRIN1 CAPZA2 CARMIL1 CARS2 CASD1 CASP8AP2 CASZ1 CATSPERB CATSPERG CBR3 CBY1 CCAR1 CCDC144A CCDC191 CCDC30 CCDC57 CCDC6 CCDC91 CCDC92 CCL28 CCN1 CCN2 CCND3 CCNH CCNI CCNL2 CCNY CCS CCSER1 CCSER2 CCT6A CD151 CD24 CD302 CD44 CD47 CD82 CD9 CDC37 CDC42 CDC42BPA CDC42BPB CDC42EP1 CDC42EP4 CDC73 CDCP1 CDH1 CDH12 CDIN1 CDK10 CDK11B CDK17 CDK18 CDK2AP1 CDK5RAP3 CDK6 CDKAL1 CDR2 CDRT4 CDYL CEACAM1 CEBPD CELF2 CENATAC CENPP CENPT CEP104 CEP112 CEP152 CEP162 CEP170B CEP290 CEP63 CEP70 CEPT1 CERS4 CERS6 CFAP44 CFAP70 CFAP91 CFAP96 CGGBP1 CGN CHCHD2 CHCHD3 CHD2 CHD3 CHD4 CHDH CHI3L1 CHID1 CHKB CHPT1 CHRM3 CHSY1 CHSY3 CIC CIMAP1B CIRBP CITED4 CLASP2 CLASRP CLCN3 CLCN7 CLDN1 CLDN4 CLINT1 CLIP1 CLIP4 CLK1 CLK2 CLK3 CLK4 CLN3 CLSTN1 CLU CLUH CMC1 CMIP CMPK1 CMSS1 CMTM7 CMTM8 CMYA5 CNKSR3 CNNM2 CNNM4 CNOT12 CNOT2 CNOT4 CNOT6L CNPY2 CNTNAP3 CNTNAP3B COBL COBLL1 COG5 COL14A1 COL16A1 COL18A1 COL27A1 COL6A1 COL6A2 COMMD2 COP1 COPE COPS2 COQ4 COQ7 COQ8A CORO1C COX10 CPAMD8 CPEB3 CPLANE1 CPM CPNE1 CPQ CPSF1 CPSF6 CPSF7 CRACR2A CRACR2B CREB3L2 CREB5 CREBBP CRIM1 CRIP2 CRIPT CRPPA CRTC1 CRTC3 CRY1 CSAD CSDE1 CSGALNACT1 CSMD1 CSNK1A1 CSNK1E CSNK1G2 CSNK1G3 CSPP1 CSRNP3 CSRP1 CSTF3 CTBP1 CTNNA1 CTNNB1 CTNND2 CTPS1 CTPS2 CUEDC1 CUL1 CUL3 CUL5 CUL9 CWC25 CWC27 CX3CL1 CYB561 CYBRD1 CYRIB CYSTM1 CYTH1 CYTH2 D2HGDH DAAM1 DAB1 DAB2IP DAP DAPK2 DAZAP1 DAZAP2 DBI DCAF10 DCAF6 DCAF8 DCAKD DCBLD2 DCHS2 DCLK1 DCUN1D5 DDB2 DDIT4 DDX10 DDX17 DDX24 DDX27 DDX39B DDX42 DDX5 DDX51 DDX55 DDX56 DECR1 DENND1A DENND1B DENND2B DENND5A DENND5B DEPTOR DGKH DGKI DGKZ DGLUCY DHRS3 DHRSX DHX15 DHX9 DIAPH2 DIP2C DIXDC1 DLG1 DLG2 DLG5 DLGAP1 DLGAP4 DMAP1 DMXL2 DNAH14 DNAJA1 DNAJB1 DNAJB14 DNAJC1 DNAJC5 DNASE1 DNM1 DNM1L DNM2 DNMT1 DNMT3A DOCK2 DOCK4 DOCK5 DOCK7 DOK5 DOT1L DPP6 DPP7 DPYSL2 DPYSL3 DSC2 DST DSTN DTNA DTNBP1 DUOX1 DUS1L DUSP16 DUT DVL3 DYNC1H1 DYNC1I1 DYNC1LI2 DYNC2I1 DYNLT1 DYRK1A DZIP3 E2F3 E4F1 ECE1 EDEM3 EDN1 EEF1A1 EEF1D EEF1G EEF2K EEIG1 EEPD1 EFNA5 EFR3A EGF EGFR EGR1 EGR3 EHBP1L1 EHF EHMT2 EIF1 EIF1AX EIF2AK3 EIF2B4 EIF2B5 EIF3H EIF4G1 EIF4G2 EIF4G3 EIF5B ELAPOR1 ELF3 ELK3 ELK4 ELL ELL2 ELP5 EMC2 EMC3 EML4 EMP1 EMSY ENAH ENTPD5 ENTPD6 EPB41L1 EPB41L4A EPB41L4B EPHB3 EPHX2 EPM2A EPN1 EPN2 EPS15L1 EPS8L1 EPS8L2 ERBB2 ERBB3 ERBB4 ERCC3 ERCC5 ERGIC3 ERICH1 ERRFI1 ESRRG ESYT2 ETFA ETNK1 ETV5 EVA1C EVL EXD3 EXOC1 EXOC3 EXOC4 EXOC6 EXOC7 EXOSC10 EXPH5 EXT1 EXTL3 EYS FAAH2 FAHD2A FAM107B FAM111A FAM114A1 FAM120B FAM133B FAM13A FAM193A FAM193B FAM222B FAM241A FAM91A1 FANCL FANK1 FAR1 FARP1 FARS2 FARSB FASN FAT1 FAU FAXC FAXDC2 FBRSL1 FBXL17 FBXL19 FBXL2 FBXL20 FBXO32 FBXW11 FBXW5 FBXW7 FBXW8 FCGRT FCSK FDFT1 FERMT2 FGF2 FGFR2 FGGY FHIP2B FIGN FILIP1L FIP1L1 FKBP14 FKBP5 FKBP8 FLII FLNA FLNB FLOT2 FMO2 FNBP1 FNBP1L FNBP4 FNDC3A FNIP2 FOCAD FOLH1 FOS FOSB FOXJ3 FOXK2 FOXN2 FOXO1 FOXO3 FOXP2 FPGT FRG1 FRK FRMD4A FRMD4B FRY FRYL FTO FUBP1 FZD3 G3BP2 GAB2 GABBR1 GABRE GABRP GADD45B GAK GALNT1 GALNT11 GANC GAS6 GAS7 GATA3 GBF1 GBP2 GDPD5 GEN1 GFOD1 GGA1 GGA2 GGA3 GGNBP2 GHR GIGYF1 GIPC1 GIT2 GLIPR2 GLMN GLS GNA11 GNAQ GNG12 GNL3 GNPTAB GNPTG GOLGA2 GOLGA4 GOLGA8A GOLGA8B GOLGB1 GOLM2 GOLPH3 GOT1 GPALPP1 GPAT4 GPATCH2 GPD1L GPM6B GPR157 GPS2 GPSM2 GPX4 GRAMD2B GRB10 GRB7 GREB1 GRIK3 GRIN2B GRIP1 GRIPAP1 GRK2 GRK5 GSDMB GSE1 GSK3B GSTCD GTF2F1 GTF2H2 GTF3C5 GUK1 GYS1 HADHB HAPLN3 HAPSTR1 HBS1L HDAC5 HDAC7 HDX HEBP2 HECA HEMK1 HERC2 HERC3 HES1 HEXD HGS HGSNAT HHAT HID1 HIF1A HIP1 HIP1R HIPK1 HIVEP2 HIVEP3 HLA-A HLA-B HLA-C HLA-E HMBOX1 HMG20B HMGB1 HNF4G HNMT HNRNPDL HNRNPH1 HNRNPL HNRNPLL HOMER2 HOXA3 HP1BP3 HPS5 HS2ST1 HS6ST1 HSD17B2 HSDL2 HSF1 HSF2 HSP90AA1 HSP90B1 HSPA1A HSPD1 HSPE1 HSPH1 IDUA IER2 IFFO2 IFI16 IFNAR2 IFRD1 IFT140 IGF1R IGF2R IK IKBKB IL11RA IL15RA IL17RC IL1R1 IL20RA ILF3 IMMP1L IMMP2L INO80E INPP5D INPPL1 INSR INSYN2B INTS1 INTS11 INTS3 IPO7 IQCE IQCK IQGAP1 IQGAP2 IRF1 IRF2BP2 IRF3 IRS2 IRX3 IST1 ITFG2 ITGA2 ITGA6 ITGB8 ITGBL1 ITPKC ITPR2 ITPRID1 ITPRID2 ITSN1 IVNS1ABP JAK1 JAK2 JAZF1 JMJD1C JUN KANK1 KANSL1 KANSL3 KANTR KAT2A KCMF1 KCNC4 KCNH8 KCNMA1 KCNN4 KCNQ5 KCTD1 KCTD9 KDM1A KDM2B KDM3A KDM4B KDM5A KDM5C KDM6A KDM7A KHDC1 KHDRBS3 KIAA0586 KIAA1549L KIAA1958 KIF27 KIF2A KIFAP3 KIFC2 KLF12 KLF5 KLF6 KLF7 KLF9 KLHL13 KLHL2 KLHL22 KLHL29 KLK5 KMT2A KMT2B KMT5C KNOP1 KPNA1 KPNA3 KPNA4 KRAS KRI1 KRT15 KRT17 KRT19 KRT5 KRT7 KRT86 KYNU LAMA2 LAMA5 LAMB2 LAMC1 LAMC2 LANCL2 LARP1 LARP4B LARP7 LARS1 LCLAT1 LCOR LDLR LDLRAD3 LDLRAD4 LEKR1 LEMD3 LENG8 LGALS3 LGR4 LHFPL2 LIFR LIG1 LIMA1 LIMCH1 LIMS1 LITAF LLGL2 LMBR1 LMBR1L LMBRD1 LMCD1 LMF1 LMLN LMNA LMO4 LMO7 LMX1B LNPK LONRF1 LPIN1 LPIN3 LPP LRBA LRCH1 LRCH3 LRCH4 LRIG3 LRMDA LRP12 LRP1B LRP2 LRP5 LRP6 LRPPRC LRRC1 LRRC23 LRRC40 LRRC4C LRRC8B LRRFIP1 LRRFIP2 LSG1 LTBP1 LTBP3 LTBP4 LTF LUC7L LUC7L3 LURAP1L LUZP2 LYPD6B MACC1 MACROD1 MACROD2 MAD1L1 MADD MAEA MAFK MAML2 MAML3 MAN1A1 MAN1B1 MAN2C1 MANBA MAP1LC3B MAP2 MAP2K2 MAP2K3 MAP2K4 MAP2K6 MAP3K1 MAP3K14 MAP3K2 MAP3K20 MAP3K3 MAP3K7 MAP3K8 MAP7 MAP7D1 MAPK1 MAPK14 MAPK1IP1L MAPK8IP3 MAPRE2 MARCHF3 MARCHF5 MARCHF7 MARF1 MARK1 MARK2 MARK4 MAST4 MAU2 MAVS MB21D2 MBD3 MBD6 MBNL1 MBNL2 MBOAT7 MCAM MCF2L MCM7 MCRIP1 MCTP2 MDM2 MDM4 MED13L MED15 MED23 MED25 MEF2A MEF2B MEF2C MELTF MET METAP1 METAP1D METTL15 METTL25 METTL6 MEX3C MFAP3L MFGE8 MFN2 MFSD11 MFSD6 MGAM2 MGAT5 MGP MICAL3 MICALL2 MICU3 MID1 MIDEAS MIDN MIER1 MIGA2 MINDY2 MINK1 MIPEP MKLN1 MKRN1 MLLT1 MLLT6 MLPH MLX MLXIP MNAT1 MNMIP1 MOB1B MOB2 MOB3B MOGS MOK MORN1 MOSMO MOV10 MPHOSPH8 MPP3 MPP7 MPPED2 MPV17L MPZL3 MREG MROH1 MRPL20 MRPL3 MRPS27 MRPS28 MRRF MRTFA MSL1 MSL3 MT-CO1 MT-CO2 MT-CO3 MT-ND4 MT2A MTA1 MTAP MTCH1 MTFR1 MTHFD1L MTHFD2L MTIF3 MTPN MTUS1 MTX2 MUC1 MUC16 MUC20 MYADM MYBBP1A MYBPC1 MYEF2 MYEOV MYH14 MYH9 MYO15B MYO18A MYO1C MYO1D MYO1F MYO6 MYO9B MYOF MZF1 N4BP2L2 NAA25 NAB1 NADSYN1 NAGK NAP1L1 NAPG NARF NASP NAV2 NAV3 NBAS NBEA NBEAL2 NBN NBPF10 NBPF14 NBPF19 NBPF26 NCALD NCAM1 NCBP3 NCEH1 NCK1 NCK2 NCKAP1 NCLN NCMAP NCOA2 NCOA3 NCOA7 NDEL1 NDFIP1 NDFIP2 NDRG2 NDUFA10 NDUFAF2 NDUFS4 NDUFV1 NEBL NECTIN2 NEDD4L NEDD9 NEK1 NEXMIF NF1 NFASC NFATC1 NFATC2 NFATC2IP NFE2L1 NFIB NFIL3 NFIX NFKB2 NFKBIA NFX1 NHSL1 NHSL2 NHSL3 NIBAN1 NIBAN2 NIPAL1 NISCH NKTR NLGN4X NLK NLN NMNAT3 NMT1 NNMT NOL3 NOL4L NOL8 NOP56 NOP58 NOS1AP NOSTRIN NOTCH1 NOTCH3 NOXA1 NPAS2 NPAS3 NPDC1 NPEPL1 NPIPB5 NPM1 NPTN NR3C2 NR4A1 NR4A2 NR6A1 NRBP2 NRG1 NRG2 NRG3 NSD2 NSMAF NSMF NSUN3 NSUN6 NT5C2 NT5C3A NT5DC1 NT5DC3 NTN1 NTN4 NTRK2 NUDC NUMA1 NUP107 NUP133 NUP153 NUP160 NUP54 NUP58 NUP93 NXN OBSCN OBSL1 OCLN ODF2L ODR4 OGA OGFRL1 OLA1 OPA1 ORC4 ORC5 OS9 OSBPL2 OSBPL9 OSMR OVOL2 OXA1L OXCT1 OXR1 P3H2 P4HB PA2G4 PABPC1L PABPC4 PABPN1 PACS1 PACS2 PACSIN2 PAICS PAK1 PAK3 PAK4 PALLD PALM2AKAP2 PAM PAN2 PAN3 PAPSS1 PAQR3 PARD3 PARD3B PARP14 PATZ1 PAWR PCDH9 PCED1A PCF11 PCGF3 PCGF5 PCMTD2 PCNT PCNX2 PCSK6 PDCD4 PDCD6IP PDE1C PDE4B PDE4D PDE5A PDE7A PDE8B PDE9A PDGFC PDGFRA PDHX PDK3 PDLIM1 PDLIM3 PDLIM5 PDPK1 PDPR PDXDC1 PDZD8 PDZRN3 PEAK1 PELI1 PELI2 PELP1 PER1 PER2 PER3 PEX7 PFKFB3 PFKL PFKP PGCKA1 PGGHG PGS1 PHC1 PHC3 PHF12 PHF14 PHKA2 PHKG2 PHLPP1 PHRF1 PI15 PI4KA PIAS1 PIAS2 PICALM PICK1 PIEZO1 PIGK PIGN PIGR PIK3C2B PILRA PILRB PIM3 PINX1 PIP4K2A PIP5K1A PIP5K1C PISD PITPNA PITPNB PJA2 PKD1 PKD2 PKP2 PKP4 PLA2G4A PLA2R1 PLAAT3 PLCB1 PLCG1 PLCG2 PLCZ1 PLD2 PLD3 PLEC PLEKHA1 PLEKHA6 PLEKHA7 PLEKHG1 PLEKHG3 PLEKHG4B PLEKHH3 PLEKHM1 PLEKHS1 PLIN2 PLK2 PLOD1 PLPP1 PLPP3 PLXNA3 PLXNB1 PLXNB2 PML PMS2 PNISR PNN PNPLA2 PNPLA6 PNPLA7 PNPT1 POC1B PODXL POGZ POLE POLL POLM POLR2F POLR2J3 POMT1 POU2F2 PPA1 PPA2 PPCDC PPDPF PPFIBP1 PPHLN1 PPIE PPIG PPM1A PPM1B PPM1H PPP1CB PPP1R12A PPP1R12B PPP1R12C PPP1R13L PPP1R14C PPP1R16A PPP1R2 PPP2CB PPP2R2A PPP2R3A PPP2R3B PPP3CA PPP4R1 PPP4R2 PPP4R3B PPP6R2 PPP6R3 PRELID2 PRH1 PRICKLE1 PRICKLE2 PRKACB PRKAR1B PRKCA PRKCE PRKCQ PRKD1 PRKD2 PRKD3 PRKG1 PRKX PRLR PRMT3 PROM1 PRPF38B PRPF40B PRPF6 PRPSAP1 PRR12 PRR14L PRRC2B PRRC2C PRSS51 PRSS8 PSAP PSD4 PSMA3 PSMB7 PSMC6 PSMD1 PSMD14 PSME3IP1 PSME4 PSPC1 PSTPIP2 PTAR1 PTBP1 PTBP2 PTBP3 PTCHD1 PTEN PTK2B PTK7 PTMA PTN PTOV1 PTPN11 PTPN14 PTPN18 PTPN2 PTPN6 PTPRF PTPRG PTPRJ PTPRK PTPRM PTPRT PTRH2 PTTG1IP PUM2 PURA PWWP3A PYROXD2 QRICH1 QRICH2 QSER1 QTMAN R3HDM1 RAB11A RAB11B RAB11FIP1 RAB17 RAB18 RAB21 RAB30 RAB3GAP1 RAB3GAP2 RAB40B RAB40C RAB4A RAB8B RABEP1 RABGAP1L RABL6 RAC1 RAD18 RAD23B RAD50 RAD9A RAF1 RAI14 RALGAPA1 RALGAPB RALGDS RALGPS1 RANBP2 RANBP9 RANGAP1 RAP1B RAP1GAP2 RAPGEF1 RAPGEF2 RAPGEF6 RAPH1 RARRES1 RARS2 RASA1 RASA2 RASAL2 RASEF RASGEF1B RASL10A RASSF1 RASSF4 RASSF6 RB1CC1 RBBP8 RBCK1 RBM10 RBM17 RBM25 RBM41 RBM47 RBM5 RBM6 RBMS3 RBMX RBPMS RCAN1 RCAN3 RCL1 RECQL5 REEP3 REEP5 REL RELB RELCH RELL1 REPS1 RERG RESF1 REST REV3L REX1BD REXO1 RFC3 RFX1 RFX3 RGL1 RGL2 RGS12 RGS2 RGS6 RHEB RHOB RHOT2 RHOU RHPN2 RIC1 RIF1 RILPL1 RIN2 RING1 RIPK2 RLF RLIM RND3 RNF10 RNF111 RNF13 RNF130 RNF144B RNF150 RNF152 RNF2 RNF213 RNF216 RNGTT RNLS RNPC3 ROBO1 ROBO3 ROR1 ROR2 RORC RPL10A RPL11 RPL12 RPL13 RPL13A RPL14 RPL15 RPL17 RPL18 RPL18A RPL19 RPL23 RPL23A RPL24 RPL26 RPL27A RPL28 RPL3 RPL30 RPL32 RPL34 RPL35A RPL36 RPL36A RPL37 RPL37A RPL38 RPL39 RPL41 RPL6 RPL7 RPL7A RPL9 RPLP0 RPLP1 RPLP2 RPP38 RPRD1A RPS12 RPS13 RPS14 RPS15 RPS15A RPS16 RPS18 RPS19 RPS2 RPS21 RPS23 RPS24 RPS26 RPS27 RPS27A RPS27L RPS28 RPS29 RPS3 RPS3A RPS4X RPS6 RPS6KA5 RPS6KC1 RPS7 RPS9 RPTOR RRAS2 RRBP1 RSRC1 RSRP1 RTN3 RTN4 RTN4RL1 RUNX1 RUNX2 RXRB RYK S100A10 SAA1 SAA2 SAFB2 SAMD4A SAMD5 SARAF SAT1 SATB1 SBF2 SBNO2 SCAF8 SCAMP1 SCAPER SCARB2 SCD5 SCFD1 SCGB2A2 SCLT1 SCNN1A SCPEP1 SDC4 SDCCAG8 SDK1 SDR39U1 SEC14L1 SEC14L2 SEC24B SEC24D SEC63 SECISBP2 SELENBP1 SELENOF SELENOO SELENOW SEMA3C SEMA3E SEMA4A SEMA4B SEMA6A SENP5 SENP6 SENP7 SEPTIN11 SEPTIN7 SEPTIN9 SERGEF SERHL2 SERINC1 SERINC2 SERP2 SERPINB1 SERPINB6 SESN1 SESN3 SESTD1 SETD7 SETX SF1 SF3B1 SFI1 SFSWAP SGCD SGCE SGCZ SGK3 SGMS1 SGMS2 SGSM2 SGSM3 SH2B1 SH3BGRL2 SH3BP2 SH3BP4 SH3GLB2 SH3RF1 SH3RF2 SH3RF3 SHANK2 SHB SHC2 SIN3B SINHCAF SIPA1L1 SIPA1L3 SIRAL2 SKI SKIL SKP1 SLAIN2 SLC10A7 SLC12A2 SLC12A6 SLC12A7 SLC13A3 SLC19A2 SLC1A3 SLC25A13 SLC25A26 SLC25A28 SLC25A29 SLC25A37 SLC25A42 SLC27A1 SLC28A3 SLC30A7 SLC35D4 SLC35E1 SLC35E2B SLC35E3 SLC35F3 SLC35F5 SLC38A10 SLC43A2 SLC44A2 SLC44A3 SLC4A5 SLC4A7 SLC5A6 SLC71A2 SLC75A1 SLC7A1 SLC9B2 SLCO1A2 SLTM SMAD2 SMARCA2 SMARCA4 SMARCAD1 SMARCD3 SMC4 SMC5 SMG1 SMPD4 SMURF1 SMURF2 SNAPC4 SND1 SNRNP200 SNRNP70 SNX13 SNX18 SNX27 SNX8 SOD2 SON SORBS1 SORBS2 SORCS2 SOX10 SOX13 SOX4 SOX6 SOX9 SP1 SP100 SPACA6 SPARCL1 SPATA6L SPATS2 SPATS2L SPDYA SPDYE2 SPDYE3 SPEG SPEN SPG7 SPIDR SPINT1 SPIRE1 SPOPL SPPL2B SPPL3 SPRED1 SPRED2 SPSB3 SRCIN1 SREK1 SRGAP3 SRPK1 SRRM1 SRRM2 SRRT SRSF11 SRSF5 SRSF6 SRSF7 SS18 SSBP1 SSBP2 SSBP3 SSH3 ST3GAL1 ST3GAL6 ST6GAL1 ST8SIA1 STAC2 STAG2 STAP2 STARD3 STAT2 STAT5A STAT6 STK10 STK11 STK17B STK25 STK38 STK38L STK40 STMP1 STOM STOX1 STOX2 STPG2 STRAP STRBP STRN STRN3 STT3B STX12 STX16 STX18 STX8 STXBP1 STXBP2 STXBP4 STXBP5 STYXL1 SUB1 SUCLG2 SUFU SUGP2 SUMF1 SUN1 SUPT3H SUPT5H SUPT6H SURF6 SUSD4 SVIL SYCP2 SYCP3 SYMPK SYNC SYNE2 SYNJ2 SYNM SYNPO2 SYT12 SYT7 SYTL1 SYTL2 SZT2 TAB2 TACC1 TACSTD2 TAF1C TAF2 TAGLN TANC2 TANK TAOK3 TAPBP TASOR2 TASP1 TBC1D1 TBC1D16 TBC1D17 TBC1D22A TBC1D23 TBC1D4 TBC1D8 TBC1D9 TBC1D9B TBCA TBCD TBCEL TC2N TCEA3 TCERG1 TCF12 TCF25 TCF7L1 TCIRG1 TCOF1 TEAD1 TECPR1 TECPR2 TECR TELO2 TENT2 TENT5A TES TESK2 TET1 TEX14 TEX9 TFAP2A TFAP2B TFAP2C TFCP2L1 TFG TGFA TGFBR2 TGFBR3 TGIF2 THADA THBS1 THBS3 THRB THSD4 THUMPD2 TIA1 TIAM1 TIAM2 TIPARP TJAP1 TJP1 TJP2 TJP3 TLE1 TLE2 TLK1 TLR2 TM4SF1 TM9SF2 TM9SF3 TMC4 TMC5 TMCC1 TMED3 TMEM120B TMEM135 TMEM14B TMEM150C TMEM154 TMEM165 TMEM168 TMEM175 TMEM220 TMEM259 TMEM263 TMEM63A TMEM65 TMEM87A TMEM8B TMEM91 TMEM94 TMLHE TMPRSS2 TMPRSS9 TMSB10 TMTC1 TMUB2 TMX4 TNC TNFAIP2 TNFRSF14 TNFSF10 TNIK TNK2 TNPO1 TNPO3 TNRC18 TNS3 TNXB TOM1L1 TOP6BL TPD52 TPD52L1 TPK1 TPM2 TPM4 TPR TPRG1 TPT1 TRABD TRABD2B TRAF3 TRAF4 TRAM1 TRAP1 TRAPPC8 TRDMT1 TRIM14 TRIM24 TRIM28 TRIM33 TRIM52 TRIM56 TRIM66 TRIM73 TRIO TRIP10 TRIP11 TRIP12 TRMT1 TRPM4 TRPS1 TRPV1 TSC2 TSC22D1 TSC22D2 TSC22D4 TSGA10 TSLIG3B TSNARE1 TSPAN9 TSPOAP1 TSPYL2 TSTD3P TTC14 TTC28 TTC3 TTC39B TTC6 TTLL3 TUBA1A TUBB4B TUBB6 TUBGCP2 TUBGCP6 TUG1 TUSC3 TYK2 TYMP TYW5 UACA UBA1 UBA6 UBC UBE2B UBE2D3 UBE2E3 UBE2G2 UBE2H UBE2I UBE2N UBE2Q2 UBE2V1 UBE2W UBE4A UBL3 UBN1 UBQLN1 UBTD2 UBXN4 UCHL3 UCHL5 UCK2 UFC1 UFM1 UGGT2 UGP2 UGT8 UIMC1 ULK1 UMAD1 UNC5C UNK UNKL UPF2 UPF3B UPK3BL1 UPP2 URI1 USF2 USO1 USP11 USP12 USP14 USP24 USP3 USP36 USP4 USP45 USP48 USP53 USP54 USP9X UST UVSSA VAPB VAV3 VCL VEGFA VEZT VGLL4 VIPR1 VMP1 VPS13C VPS28 VPS37A VPS4B VPS52 VPS8 VRK2 VSIG10 VTA1 VTCN1 VWA8 VWDE WASHC1 WASHC2A WASL WBP1 WBP2NL WDFY2 WDFY3 WDPCP WDR12 WDR13 WDR19 WDR26 WDR41 WDR43 WDR45 WDR6 WDR7 WDR86 WDR90 WDR93 WEE1 WFDC2 WIPF3 WIPI2 WLS WNK2 WRN WSB1 WWC3 XAF1 XBP1 XDH XPO1 XPO4 XPO7 XPR1 XRCC5 XRN2 XRRA1 XYLT1 YBX1 YBX3 YEATS2 YJU2B YPEL1 YPEL3 YPEL5 YTHDC2 YTHDF2 YTHDF3 YWHAQ YWHAZ YY1AP1 ZBED5 ZBTB16 ZBTB20 ZBTB38 ZBTB4 ZBTB46 ZBTB7A ZBTB7B ZBTB7C ZC4H2 ZCCHC17 ZCCHC7 ZDHHC14 ZDHHC21 ZDHHC7 ZFAND3 ZFAND5 ZFHX3 ZFP36L1 ZFP36L2 ZFP91 ZFTRAF1 ZFYVE16 ZFYVE21 ZHX2 ZKSCAN1 ZMAT1 ZMIZ1 ZMIZ2 ZMYM4 ZMYND8 ZNF10 ZNF107 ZNF141 ZNF148 ZNF217 ZNF266 ZNF276 ZNF277 ZNF3 ZNF316 ZNF385D ZNF407 ZNF44 ZNF444 ZNF483 ZNF512B ZNF514 ZNF516 ZNF521 ZNF544 ZNF565 ZNF586 ZNF587 ZNF621 ZNF644 ZNF652 ZNF654 ZNF655 ZNF66 ZNF667 ZNF678 ZNF69 ZNF692 ZNF700 ZNF701 ZNF704 ZNF708 ZNF718 ZNF736 ZNF75A ZNF780B ZNF783 ZNF808 ZNF83 ZNRF1 ZNRF2 ZRANB2 ZSCAN30 ZSWIM4 ZSWIM8

Column: mmc7.xlsx-basal-Gene
Genes (2038): A2M AAK1 AAMDC ABCA1 ABCA10 ABCA5 ABCB1 ABCC1 ABCC3 ABCC5 ABCD3 ABCF1 ABHD12 ABI3BP ABL1 ABR ABTB3 ACACA ACACB ACAD10 ACADM ACADSB ACADVL ACAP2 ACER3 ACOT11 ACOT9 ACOX3 ACSF2 ACSL4 ACSM3 ACSS2 ACTA2 ACTG1 ACTG2 ACTN1 ACTN4 ACTR3 ACVR1 ADAM10 ADAM17 ADAMTS2 ADAMTS9 ADCY2 ADCY5 ADCY9 ADD1 ADD3 ADGRD2 ADGRL2 ADGRL3 ADH5 ADNP AEBP2 AFAP1L2 AFG1L AFMID AGAP1 AGAP3 AGFG1 AGO2 AHCYL1 AHCYL2 AHDC1 AK3 AK4 AK5 AKAP1 AKAP13 AKAP6 AKAP7 AKAP8 AKAP8L AKAP9 AKNAD1 ALCAM ALDH3A2 ALDH7A1 ALMS1 AMD1 AMIGO2 AMOTL1 AMT AMY2B ANAPC5 ANK2 ANKH ANKHD1 ANKRD10 ANKRD12 ANKRD26 ANKRD27 ANKRD28 ANKRD30A ANKRD36B ANKRD36C ANKS1B ANO1 ANO10 ANP32A ANTXR1 ANXA1 ANXA2 ANXA3 ANXA4 AOPEP AP2A1 AP2A2 AP3D1 AP4S1 APC APLP2 APPL1 APPL2 APTX ARF4 ARFGEF2 ARGLU1 ARHGAP12 ARHGAP17 ARHGAP19 ARHGAP21 ARHGAP24 ARHGAP29 ARHGAP5 ARHGEF10L ARHGEF11 ARHGEF12 ARHGEF18 ARHGEF26 ARHGEF28 ARHGEF3 ARHGEF4 ARHGEF40 ARID4A ARID4B ARID5B ARIH1 ARIH2 ARK2C ARK2N ARL13B ARL17B ARMCX5-GPRASP2 ARMH4 ARPC5 ARRB1 ARRDC3 ARSD ASAP1 ASAP2 ASCC3 ASH1L ASPH ASXL1 ATF3 ATF7 ATG5 ATG7 ATL2 ATM ATN1 ATOSA ATP10D ATP1A1 ATP1B1 ATP2A2 ATP2B1 ATP2B4 ATP9A ATP9B ATXN2 ATXN7L1 AXL AZGP1 B2M B3GALNT2 B4GALT1 BACH1 BACH2 BANP BARD1 BAZ1A BAZ2A BBS4 BCAM BCAR3 BCKDHB BCL11A BCL2 BCL2L1 BCL6 BCLAF1 BCOR BCR BDP1 BHLHE40 BHLHE41 BICC1 BICD1 BICRAL BMERB1 BMP5 BMPR1A BMPR2 BNIP3L BOC BOD1L1 BPTF BRD1 BRD10 BRD2 BRD4 BRF1 BRINP1 BRMS1L BRWD1 BSDC1 BTBD2 BTD BTG1 BTG2 BZW2 C1GALT1 C1S C1orf159 C1orf21 CA5B CABLES1 CACHD1 CACNB2 CACNB4 CACUL1 CADPS2 CALD1 CAMK2G CAMKMT CAMSAP1 CAMTA1 CAND1 CAP1 CAPN12 CAPN2 CAPZA2 CARMIL1 CARS2 CASD1 CASP8AP2 CASZ1 CATSPER2 CATSPERG CAV1 CAV2 CAV3 CBFA2T2 CBFB CBLB CBR4 CBX7 CCAR1 CCDC138 CCDC14 CCDC158 CCDC30 CCDC50 CCDC57 CCDC6 CCDC7 CCDC88A CCM2 CCN2 CCND2 CCND3 CCNI CCNL2 CCNY CCSER1 CCZ1 CD200 CD44 CD46 CD9 CDC14B CDC37 CDC37L1 CDC42BPA CDC42BPB CDC42BPG CDC5L CDH12 CDH13 CDH3 CDHR3 CDIN1 CDK10 CDK12 CDK13 CDK14 CDK17 CDK19 CDK5RAP2 CDK5RAP3 CDK6 CEACAM1 CELF1 CELF2 CELSR1 CEMIP2 CENPP CEP104 CEP126 CEP128 CEP164 CEP290 CEP63 CEP68 CEP89 CEP95 CERS4 CFAP54 CFDP1 CFL1 CHD1 CHD2 CHD3 CHD4 CHD6 CHDH CHKB CHST3 CHSY1 CIRBP CLASRP CLDN11 CLDND1 CLIC4 CLIP1 CLIP2 CLIP4 CLMN CLMP CLNS1A CLSTN1 CMIP CMTM7 CNIH1 CNN1 CNN3 CNNM2 CNTN1 CNTN4 CNTNAP3 CNTNAP3B COA1 COBLL1 COL14A1 COL16A1 COL23A1 COL4A1 COL4A2 COL4A5 COL4A6 COL5A1 COL7A1 COL8A1 COPG2 COQ4 CORO1C CPEB3 CPEB4 CPNE1 CPSF7 CPT1A CRADD CRAMP1 CRBN CREB3L2 CREB5 CREBBP CREBRF CRIM1 CRISPLD1 CROCC CRPPA CRTC1 CRYAB CRYBG1 CRYZL1 CSAD CSNK1A1 CSPP1 CSRNP3 CSRP1 CSTPP1 CTCF CTDSP2 CTNNA1 CTNND1 CTPS2 CTTNBP2 CUX1 CYB5B CYB5R2 CYBRD1 CYFIP1 CYRIB CYTH1 D2HGDH DAAM1 DAB1 DACH1 DAPK2 DAPK3 DAZAP1 DCAF8 DCAKD DCBLD2 DDAH1 DDX17 DDX18 DDX39B DDX3X DDX5 DDX55 DECR1 DENND2B DENND4A DENND4C DENND5B DEPTOR DET1 DGCR2 DGKH DGLUCY DHRS3 DHRSX DIAPH1 DIO2 DIP2A DIP2C DIPK1A DIPK2A DIS3L2 DISP1 DIXDC1 DKK3 DLC1 DLD DLG2 DLG5 DMD DNAH14 DNAJC7 DNAJC9 DNASE1 DNM1L DNM2 DNM3 DNMT3A DOCK1 DOCK10 DOCK2 DOCK3 DOCK8 DOCK9 DOK5 DPH6 DPP6 DPYSL2 DPYSL3 DSCAM DSG2 DSG3 DST DSTN DTNA DTNBP1 DUSP10 DUSP16 DUSP6 DUT DYNC1H1 EAPP EBF4 ECE1 ECHDC2 EDA EDDM13 EDIL3 EDNRA EEF1A1 EEF1D EEFSEC EEIG2 EFCAB13 EFNA5 EGFR EGR1 EHBP1 EHBP1L1 EHD4 EHMT1 EIF1 EIF2AK2 EIF2B3 EIF3B EIF5 ELF2 ELK3 ELL ELL2 ELMOD3 ELOVL5 ELP4 EMSY ENAH ENOSF1 ENPP1 EOGT EPB41 EPB41L2 EPHB4 EPN1 EPN2 EPS15L1 EPS8 EPS8L2 ERBB4 ERG ERO1B ESR1 ESR2 ESRP1 ESYT1 ESYT2 ETNK1 ETV5 ETV6 EXD3 EXOC3 EXOC6B EXOC7 EXOSC10 EXT1 EYA2 EZH1 F3 FAAH2 FAM110B FAM13A FAM13B FAM168A FAM174B FAM177A1 FAM184A FAM184B FAM193A FAM193B FAM199X FAM222B FAM228B FAM81A FARP1 FAT1 FAT3 FAXC FAXDC2 FBLIM1 FBXL18 FBXL20 FBXL7 FBXO11 FBXO17 FBXO32 FBXO38 FBXO42 FBXW4 FCHSD2 FERMT2 FEZ2 FGD4 FGF1 FGF14 FGF2 FHIP1A FHIT FHOD3 FKBP5 FLCN FLNA FLNB FLOT1 FLOT2 FLRT2 FLYWCH1 FMN1 FMNL2 FMNL3 FMO2 FNBP1 FNBP1L FNBP4 FNDC3A FNIP1 FNTB FOSB FOSL2 FOXK1 FOXO1 FOXO3 FRAS1 FRMD4A FRMD4B FRMD5 FRS2 FSTL1 FUS FUT8 FZD3 GABPB2 GAK GALNT10 GALNT18 GAN GANC GAREM1 GARNL3 GARRE1 GAS2 GAS6 GAS7 GATA3 GATAD2B GCLM GCNT1 GEN1 GFRA1 GGA1 GGNBP2 GIGYF1 GIGYF2 GIT2 GK5 GLCCI1 GLCE GLG1 GLIPR1 GLIS3 GLS GLUL GLYATL2 GMNN GNAL GNAQ GNAS GNG12 GNG7 GOLGA2 GOLGA4 GOLGA8A GOLGA8B GOLM1 GOLM2 GPATCH2 GPATCH2L GPBP1 GPBP1L1 GPC5 GPC6 GPD2 GPHN GPM6B GPSM2 GRAMD1B GRAMD2B GRAMD4 GRB10 GRHL2 GRIA4 GRIP1 GRK3 GRK5 GSTCD GTF2E2 GTF2F2 GTF2I GTF2IRD2B GULP1 GYPC HACD1 HACD3 HADH HADHB HAGH HBP1 HDAC5 HEATR5A HEBP2 HECTD2 HECTD4 HECW1 HEG1 HELB HEPH HERC3 HEXD HHAT HIBADH HIBCH HIP1 HIP1R HIVEP1 HIVEP3 HK1 HLCS HLF HM13 HMCN1 HMGB1 HMGN2 HNRNPC HNRNPDL HNRNPF HNRNPL HNRNPM HNRNPU HOOK2 HOXA3 HP1BP3 HPS5 HS6ST1 HSP90AA1 HSP90AB1 HSPA1A HSPA4L HSPD1 HUNK HYCC1 ICE2 IER2 IFFO2 IFI16 IFITM10 IFNAR1 IFNAR2 IFNGR2 IFT122 IFT52 IFT74 IFT81 IGF1R IGFBP2 IGFBP4 IGFBP5 IGSF9B IKZF2 IL13RA1 IL1RAP IL1RAPL1 IL1RAPL2 IL3RA IL4R IL6ST IL7 ILF3 IMMP2L IMPA2 ING5 INO80 INPP1 INPP5A INPP5F INSR INTS10 INTS11 INTS12 INTS3 INTS4 INTS6 INTS6L INVS IP6K1 IPO9 IQCE IQCJ-SCHIP1 IQCK IQCN IQGAP1 IQSEC1 IRAG1 IRF2 IRF3 IRS2 IRX2 IRX3 IRX4 ISM1 ITFG2 ITGA1 ITGA10 ITGA11 ITGA2 ITGA3 ITGA6 ITGA9 ITGB1 ITGB3BP ITGB4 ITGB8 ITGBL1 ITIH5 ITPKB ITPR1 ITPR2 ITPR3 ITPRIP ITSN1 ITSN2 IVNS1ABP JADE1 JADE3 JAG1 JAG2 JAK1 JAM3 JARID2 JAZF1 JPH2 JUN JUP KALRN KANK1 KANK4 KANSL1 KANSL1L KANTR KAT2B KAT6B KAT7 KAZN KCND2 KCNH8 KCNMA1 KCNMB1 KCTD1 KCTD3 KDM2A KDM2B KDM4B KDM4C KDM5B KDSR KHDC1 KIAA0586 KIAA1217 KIAA1328 KIAA1671 KIF13A KIF13B KIF5B KIF5C KLF12 KLF6 KLF7 KLHDC1 KLHDC10 KLHL13 KLHL2 KLHL22 KLHL24 KLHL28 KLHL29 KLHL5 KMT2A KMT2B KMT2E KRT14 KRT15 KRT17 KRT5 KRT7 KRT8 LAMA1 LAMA3 LAMB1 LAMB2 LAMC1 LAMC2 LARGE1 LARP1 LATS2 LBH LCORL LDB2 LDHA LDLR LDLRAD4 LENG8 LGR4 LGR6 LHFPL2 LIFR LIG1 LIMA1 LIMCH1 LIMK2 LINS1 LITAF LLGL2 LMF1 LMNA LMO4 LMO7 LMOD1 LMX1B LNPEP LONRF1 LONRF2 LOXL2 LPAR1 LPCAT3 LPIN1 LPP LRCH1 LRIG1 LRP1 LRP4 LRP5 LRP6 LRRC37A2 LRRC4C LRRC8D LRRFIP1 LRRTM4 LSM14A LTBP2 LTBP3 LTBP4 LTBR LUC7L LUC7L3 LUZP2 LYST LZTS1 MACF1 MAFF MAGI2 MAGI3 MALRD1 MALT1 MAMDC2 MAML3 MAN1A1 MAN2C1 MAOA MAOB MAP1B MAP2 MAP2K1 MAP3K1 MAP3K13 MAP3K20 MAP3K3 MAP3K6 MAP3K7 MAP4 MAP4K3 MAP4K4 MAP7 MAPK1IP1L MAPK8IP3 MAPRE2 MARK1 MARK2 MARK3 MARK4 MAST4 MATN2 MAU2 MAVS MAX MBD6 MBNL1 MBNL2 MBOAT1 MBOAT2 MBTD1 MCAM MCC MCCC1 MCF2L2 MCL1 MCTP2 MCU MDFIC MED23 MEF2C MEGF6 MEGF9 MEIS1 MEIS2 MESD MET METAP1 METTL16 METTL6 MEX3C MFSD11 MFSD6 MGA MGP MGRN1 MGST3 MIB1 MICAL2 MICAL3 MICU1 MID1 MINK1 MIPEP MLLT10 MLLT3 MLLT6 MLXIP MME MMP16 MOB3B MORC2 MORN1 MPHOSPH8 MPP3 MPPED2 MPZL1 MRAS MREG MRNIP MROH1 MRPL33 MRTFA MSH3 MSL1 MSN MSRA MSRB3 MT-CO2 MT1E MT1X MT2A MTCL2 MTHFD1L MTHFD2L MTIF3 MTMR1 MTPN MTSS1 MTSS2 MTUS1 MXI1 MYADM MYBPC1 MYCBP2 MYH11 MYH9 MYL6 MYL9 MYLK MYO15B MYO1E MYOM1 MYSM1 MZF1 NAA16 NAA25 NAA50 NAALADL2 NABP1 NALCN NAMPT NAP1L1 NAPG NARS2 NASP NAV2 NBDY NBEA NBEAL1 NBN NBPF12 NCALD NCKAP1 NCKAP5 NCOA1 NCOA2 NCOA3 NCOA6 NDE1 NDEL1 NDRG2 NDUFAF6 NDUFV1 NDUFV3 NEBL NECTIN1 NEDD9 NEK1 NES NETO2 NEXN NFASC NFAT5 NFATC1 NFATC2 NFATC2IP NFATC3 NFE2L2 NFIA NFIB NFIC NFIX NFKBIZ NGDN NHSL1 NIBAN1 NIN NINL NIPAL2 NIPAL3 NISCH NKAIN2 NKTR NMT1 NMT2 NNMT NOP58 NOS1AP NOTCH4 NOVA1 NPAS3 NPC1 NPEPPS NPIPB5 NPRL3 NPTN NR1D2 NR4A1 NR4A2 NR6A1 NRBP1 NRG1 NRG2 NRIP1 NRP1 NRXN3 NSD1 NSD3 NSMCE2 NSUN6 NT5C2 NT5DC3 NTM NTN4 NTRK2 NTRK3 NUB1 NUCLEOLIN NUDCD3 NUFIP2 NUMB NUP133 NUP153 NUP54 OBSL1 ODF2L OFD1 OGA OGDH OGFRL1 OPHN1 OSBP2 OSBPL1A OSBPL6 OSBPL8 OSBPL9 OSR1 OVCH2 OVOL2 OXR1 OXTR P3H2 P4HA1 P4HB PABPC1 PABPN1 PACS1 PACS2 PAFAH1B2 PAK3 PAK4 PAK5 PALLD PALM2AKAP2 PALMD PAM PAMR1 PARD3B PARVA PAWR PCBP2 PCDH7 PCDH9 PCGF5 PCLO PCMTD1 PCNT PCNX2 PCSK5 PDCD4 PDE1C PDE4B PDE4D PDE7A PDE8A PDGFA PDGFD PDGFRA PDK4 PDLIM1 PDLIM3 PDLIM4 PDLIM5 PDLIM7 PDPK1 PDS5A PDSS2 PDXDC1 PDZD2 PDZRN3 PELI2 PER1 PER2 PER3 PERP PGGHG PGR PHACTR4 PHF12 PHF21A PHF21B PHIP PHKA2 PHLDB2 PHLPP1 PHYKPL PI15 PIAS1 PICALM PIK3C2B PIK3C2G PIK3CB PILRB PIN4 PIP4K2A PIP5K1B PITPNA PJA2 PKD1 PKD2 PKM PKP1 PKP2 PKP4 PLA2G12A PLA2G6 PLA2R1 PLAAT3 PLAGL1 PLAT PLCB1 PLCB4 PLCE1 PLCG2 PLCH2 PLCL1 PLD1 PLD3 PLD5 PLEC PLEKHA5 PLEKHG1 PLEKHG4B PLK2 PLPP3 PLPPR1 PLS3 PLSCR1 PLXDC2 PLXNB2 PMS2 PNISR PNPLA7 PNRC1 POFUT3 POGZ POLG2 POLR2A POLR2F POSTN POU2F1 PPA2 PPARA PPARD PPCDC PPFIBP1 PPFIBP2 PPL PPM1F PPP1R10 PPP1R12A PPP1R12B PPP1R13B PPP1R13L PPP1R15A PPP2CB PPP2R2B PPP2R5A PPP2R5C PPP3CA PPP3R1 PPP4R1 PPP4R2 PPP6R2 PRAG1 PRDM2 PRDM5 PRELID2 PREP PRICKLE2 PRIMPOL PRKAG2 PRKAR1B PRKAR2A PRKCA PRKCE PRKCH PRKCZ PRKD1 PRKD2 PRKG1 PRKN PRKX PRMT7 PRORP PROS1 PRPF40B PRPF6 PRPSAP1 PRR12 PRR14L PRRX1 PRSS23 PRUNE2 PSD3 PSME4 PSMG4 PSTPIP2 PTBP1 PTBP2 PTEN PTGR1 PTK2 PTK7 PTMA PTN PTOV1 PTPN11 PTPN14 PTPN21 PTPRF PTPRG PTPRK PTPRS PTPRT PTPRZ1 PUM1 PWWP2A PWWP3A PXDC1 PXN QRICH1 RAB11A RAB21 RAB31 RAB3GAP2 RAB40C RAB4A RAB4B RAB5A RABEP1 RABGEF1 RABL6 RAC1 RAD18 RAD50 RAD9A RAI1 RAI14 RALA RALGAPA2 RALGDS RALY RAP1A RAPGEF2 RAPGEF5 RAPH1 RARB RARG RASAL2 RASSF3 RASSF6 RB1CC1 RBBP8 RBKS RBL1 RBL2 RBM25 RBM5 RBM6 RBMS1 RBMS3 RBMX RBPMS RCC1L RCOR1 RCOR3 REEP3 RELL1 REPS2 RERG RESF1 REST RFC3 RFX2 RFX3 RFX7 RGS12 RHEB RHOT1 RHOU RIC8B RIGI RILPL1 RIN2 RIPOR2 RMDN2 RNF130 RNF144B RNF145 RNF149 RNF150 RNF168 RNF169 RNF170 RNF175 RNF180 RNF214 RNF217 RNF24 RNF34 RNF38 RNF43 RNGTT ROBO1 ROCK2 ROR2 RORA RPL13A RPL15 RPL18 RPL26 RPL27A RPL3 RPL32 RPL34 RPL35A RPL36 RPL37A RPL41 RPL7A RPL9 RPLP1 RPLP2 RPN1 RPP38 RPRD2 RPS12 RPS15 RPS18 RPS19 RPS27 RPS27A RPS28 RPS3A RPS4X RPS6 RPS6KA2 RPS6KA3 RPS6KA5 RPS9 RRBP1 RRP12 RSF1 RSRP1 RTF1 RTN1 RTN3 RUFY1 RUFY3 RYR3 S100PBP SAA1 SACK1B SACS SAE1 SAFB2 SAMD12 SAMD4A SAT1 SAV1 SBNO1 SBNO2 SBSPON SCAI SCAP SCARB1 SCN3A SCNN1A SCP2 SCPEP1 SDC2 SDK1 SEC14L2 SEC22A SEC23A SEC24D SELENOO SEM1 SEMA4A SEMA4B SEMA6D SEPTIN11 SEPTIN9 SERGEF SERP1 SERPINB5 SERPING1 SERTAD2 SESN3 SETBP1 SETD2 SETD3 SF3A3 SF3B1 SFRP1 SFT2D2 SFXN5 SGCE SGIP1 SGK1 SGMS1 SGMS2 SGSM1 SH2D3A SH3BGRL SH3BP4 SH3BP5 SH3D19 SH3GLB2 SH3PXD2A SH3RF2 SHANK2 SHPRH SHQ1 SHROOM3 SIK2 SIK3 SIL1 SIN3B SINHCAF SIPA1L1 SIPA1L3 SIRAL2 SIRT1 SKI SKIL SKP1 SLC12A6 SLC12A9 SLC16A7 SLC19A2 SLC1A2 SLC20A1 SLC22A15 SLC25A12 SLC25A25 SLC25A37 SLC25A43 SLC27A1 SLC2A9 SLC35D4 SLC35E2B SLC35E3 SLC35F3 SLC37A3 SLC38A2 SLC39A14 SLC44A3 SLC45A4 SLC4A5 SLC4A7 SLC60A2 SLC66A2 SLC6A6 SLC9A1 SLCO2A1 SLCO3A1 SLF2 SLIT3 SLK SLMAP SMAD1 SMAD3 SMAD4 SMARCA2 SMARCC2 SMC3 SMG1 SMIM14 SMIM7 SMOC2 SMPD4 SMTN SMYD4 SNCA SNED1 SNRNP70 SNX19 SNX29 SNX4 SON SORBS1 SORCS2 SORT1 SOS1 SOX10 SOX5 SP1 SPACA6 SPAG16 SPARCL1 SPATS2 SPATS2L SPECC1L SPEN SPG11 SPG7 SPON1 SPOP SPPL2A SPPL2B SPPL3 SPRED1 SPTBN1 SQSTM1 SREBF2 SRF SRGAP1 SRGAP3 SRPK2 SRRM1 SRRM2 SRRT SRSF5 SRSF6 SRSF7 SSBP2 SSBP3 SSH2 SSR3 SSUH2 ST6GAL1 ST6GAL2 ST6GALNAC3 ST6GALNAC5 ST7L ST8SIA2 STAC STAC2 STAG1 STAM2 STAMBPL1 STARD13 STARD9 STAT2 STAT3 STAT6 STAU2 STK17A STK38 STK38L STK39 STMP1 STOX2 STRADA STRAP STRN3 STX12 STX8 STXBP1 STXBP3 STXBP6 SUFU SUGCT SUGP2 SUGT1 SULF1 SULF2 SUMF1 SUPT5H SUSD6 SVEP1 SVIL SWAP70 SWT1 SYMPK SYN2 SYNE2 SYNJ2 SYNM SYNPO2 SYT12 SYT8 SYTL2 TAB2 TACC1 TACC2 TAF11 TAF1B TAF4B TAGLN TAMM41 TANC2 TANK TAOK3 TAPBP TARS3 TASOR2 TASP1 TBC1D16 TBC1D23 TBC1D4 TBC1D5 TBCA TBCD TBX3 TCF12 TCF20 TCF25 TCF4 TCF7 TCF7L1 TCF7L2 TCP11L2 TEAD1 TENM2 TENT2 TERF2IP TES TESC TESK2 TET1 TEX14 TEX9 TFAP2A TFAP2B TFAP2C TFB1M TFDP2 TGFBR2 TGFBR3 TGIF1 THSD7A THSD7B THUMPD1 THUMPD2 TIA1 TIAM2 TIMP2 TIPARP TJP1 TLE1 TLN2 TM9SF3 TMEM108 TMEM117 TMEM123 TMEM131L TMEM144 TMEM14B TMEM163 TMEM164 TMEM165 TMEM184B TMEM220 TMEM230 TMEM245 TMEM259 TMEM63A TMEM65 TMEM91 TMSB10 TMTC1 TNC TNFRSF14 TNIK TNPO2 TNRC18 TNRC6B TNRC6C TNS1 TNS3 TNS4 TOM1L2 TOX TP63 TPCN1 TPM1 TPM2 TPM4 TPRG1 TPST1 TRA2A TRAF3 TRAF5 TRANK1 TRAP1 TRIM2 TRIM29 TRIM9 TRIO TRIOBP TRIP11 TRIP12 TRMT9B TRNP1 TRPC1 TRPM3 TRPM7 TRPS1 TSC2 TSEN2 TSHZ2 TSLIG1 TSPAN5 TSPAN9 TSPYL2 TTBK2 TTC14 TTC19 TTC21A TTC27 TTC3 TTC39C TTC6 TTC8 TUBA1A TUBB6 TUBD1 TUBGCP2 TULP3 TULP4 TUSC3 TXLNG TXNL4A TYK2 TYW1B UBC UBE2E1 UBE2E2 UBE2E3 UBE2G2 UBE2H UBE2K UBE2V1 UBE3B UBE3D UBE4B UBN2 UBR1 UBXN2A UBXN7 UHRF2 UNC13B UNK UNKL UPF2 UPF3B UPP2 URGCP USP13 USP25 USP31 USP33 USP36 USP37 USP53 USP8 UST UTRN UVSSA VAC14 VASP VAV2 VCL VDR VGLL4 VPS13C VPS13D VPS37B VPS45 VPS53 VSNL1 WAC WASF2 WASHC1 WBP1L WBP2NL WDR1 WDR20 WDR26 WDR59 WDR6 WDR70 WDR86 WDSUB1 WDTC1 WEE1 WHRN WIF1 WIPI2 WLS WNK1 WNT5B WSB1 WWC1 WWC2 WWC3 WWTR1 XBP1 XKR6 XPO1 XPO6 XRRA1 XYLB XYLT1 YES1 YIPF4 YJU2B YLPM1 YME1L1 YTHDC2 YWHAE YWHAZ YY1 ZBED5 ZBTB1 ZBTB16 ZBTB38 ZBTB4 ZBTB7A ZBTB7C ZC3H6 ZC3H7A ZC3HAV1 ZCCHC14 ZCCHC2 ZDHHC14 ZDHHC20 ZER1 ZFAND5 ZFP14 ZFP36 ZFP36L1 ZFP36L2 ZFP64 ZFYVE16 ZFYVE9 ZKSCAN1 ZMIZ1 ZMIZ2 ZMYM5 ZMYND11 ZNF207 ZNF251 ZNF292 ZNF302 ZNF335 ZNF33A ZNF33B ZNF346 ZNF362 ZNF385D ZNF423 ZNF43 ZNF431 ZNF44 ZNF462 ZNF483 ZNF518A ZNF561 ZNF565 ZNF608 ZNF618 ZNF644 ZNF655 ZNF704 ZNF708 ZNF717 ZNF780B ZNF83 ZNF846 ZNF875 ZNF91 ZNF98 ZNRF3 ZSWIM5 ZSWIM6 ZXDC ZYX
